Gene lists read by software from the paper's tables and supplementary files (Rummagene). Names were converted to human gene symbols, whatever the organism studied; row order is not kept.

Genes (6): OGT, USP11, USP14, USP20, USP7, USP8
Column: ijbsv21p3993.nxml-Table_1-DUB_subfamily

Paper: PMC12210124
